Gene lists read by software from the paper's tables and supplementary files (Rummagene). Names were converted to human gene symbols, whatever the organism studied; row order is not kept.

Genes (10): ANGPTL3, APOA5, APOB, CILP2, CYP26A1, GCKR, KLHL8, LPL, MLXIPL, TRIB1
Column: nutrients-05-00981.nxml--Gene
Caption: also cause monogenic HTG. Both LPL and APOA5 genes also harbor common polymorphisms (see **Table 4**)  Common DNA polymorphisms associated with hypertriglyceridemiaAPOA5GCKRLPLTRIB1ANGPTL3MLXIPLKLHL8CYP26A1CILP2APOB

Paper: PMC3705331
